Paper: PMC9499392
Source: Rummagene, which extracts columns of genes from supplementary tables. Genes are given as human symbols even where the study used another organism, and not in the table's order.

Column: Table1.XLSX-Sheet1-Supplementary_Table_1_The_immune_related_genes_associated_with_overall_survival
Caption: Click here for additional data file
Genes (50): AICDA, APOBEC3B, AVPR2, BIRC5, CCL19, CCL26, CCNA2, CHP2, CR2, CYBA, DES, E2F1, EDNRA, ELN, F2R, FABP6, FGF18, FGF7, GREM1, HTR3A, IDO1, IL13RA2, IL17B, IL20RB, LTBP1, LTBP2, NGF, NR1I2, NR2F1, NR5A2, NUMBL, OGN, P2RY14, PDCD1, PDGFRA, PDGFRB, PLK1, PTH1R, PTX3, RCAN1, RHBDF2, RXFP1, SCG2, SFTPD, STAT4, STC1, TIE1, TRIB3, TYRO3, WDR62

Column: Table2.DOCX-0-Gene
Caption: Click here for additional data file
Genes (6): BIRC5, GAPDH, IDO1, NUMBL, TYRO3, WDR62
